Gene lists read by software from the paper's tables and supplementary files (Rummagene). Names were converted to human gene symbols, whatever the organism studied; row order is not kept.

Genes (14): CADM1 CD82 CDK2AP1 CRYBG1 DENND2B IL24 KLF6 MMP11 RECK SDCBP ST13 ST14 ST18 ST7
Column: 41588_2025_2355_MOESM4_ESM.xlsx-Overview-Unnamed_1

Genes (1544): A1CF A4GALT AAK1 ABCA1 ABCA6 ABCA8 ABCA9 ABCB10 ABCB11 ABCB4 ABCB8 ABCC1 ABCC6 ABCG5 ABCG8 ABHD18 ABHD3 ABI3BP ABLIM3 ABO ACACB ACAD11 ACADM ACE ACHE ACMSD ACOT11 ACOXL ACP1 ACP2 ACSL1 ACSL5 ACSL6 ACSM2A ACSS1 ACSS2 ACTR10 ACVR1C ADAR ADARB1 ADCK1 ADCY5 ADGRL4 ADGRV1 ADH1C ADH4 ADH5 ADM ADRB1 AFF1 AFF3 AFP AGAP1 AGBL2 AGMAT AGPAT2 AGPAT5 AGRN AHSG AIDA AK1 AKNA AKR1A1 AKR1C3 AKR1C4 AKT1 ALDH1A2 ALG9 ALKAL2 ALMS1 AMHR2 AMIGO1 AMPD3 AMZ1 ANGPTL3 ANGPTL4 ANGPTL8 ANKDD1A ANKDD1B ANKH ANKRD10 ANKRD13B ANKRD28 ANKRD55 ANO3 ANXA11 ANXA9 AP1G1 AP5B1 APIP APLNR APOA1 APOA2 APOA5 APOB APOC1 APOC4 APOE APOH APOL6 APOLD1 AQP9 ARCN1 ARFGAP2 ARG1 ARG2 ARHGAP1 ARHGAP10 ARHGAP15 ARHGAP39 ARHGEF28 ARHGEF3 ARHGEF40 ARID1A ARID2 ARID4A ARID5B ARIH2 ARK2N ARL14EP ARL15 ARMC2 ARMH3 ARNT ARRDC2 ASAP3 ASCC2 ASCC3 ASGR1 ASH1L ASIP ASPRV1 ASTN2 ASXL2 ATP1B2 ATP5MF-PTCD1 ATP6V1B1 ATP8B1 ATXN2 ATXN3 AUH AUTS2 AXL AZIN1 B4GALNT4 B4GALT1 BABAM2 BAG3 BAIAP2L1 BANP BAP1 BBS1 BCAP29 BCAS3 BCKDK BCL11A BCL2L1 BCL2L11 BCL2L14 BCL7A BCL7B BCL9L BDNF BEND3 BEND7 BHMT BHMT2 BIN3 BIRC6 BLK BMAL1 BMF BMP4 BMP8A BMPR2 BNC2 BOLA1 BPTF BRCA2 BRD3 BRMS1 BRWD1 BTD BUD13 BUD31 C12orf43 C16orf96 C1S C20orf173 C4BPB C4orf17 C4orf36 C5orf34 C9 CABP7 CACNA1G CACNA1H CACNA2D1 CALCRL CAMK2B CAMKMT CAMKV CAPZA2 CASR CASTOR2 CASZ1 CATSPER2 CBFA2T2 CBS CBX1 CCBE1 CCDC12 CCDC137 CCDC148 CCDC17 CCDC38 CCDC57 CCDC92 CCDC97 CCND3 CCSER1 CD248 CD300LF CD300LG CD33 CD44 CDA CDC20 CDC42SE2 CDH13 CDHR4 CDK8 CDKAL1 CDKL1 CDKN1A CDKN2C CDPF1 CEBPA CELSR2 CEMIP CENPP CEP112 CEP68 CEP89 CERS2 CERT1 CETP CFAP74 CFDP1 CFH CFL2 CGNL1 CHAT CHD2 CHD9 CHEK2 CHGA CHKA CHKB CHLSN CHN2 CHST10 CHUK CIMAP1A CIMIP6 CISD2 CKAP5 CKB CLCN6 CLEC18C CLEC4M CLTC CLTCL1 CMIP CMTM6 CMTM7 CNIH4 CNOT12 CNPY3 COBLL1 COG5 COL18A1 COL4A2 COL7A1 COLEC11 COMMD7 COPS4 COQ10A CORO1C COX16 COX19 COX7A2L CP CPD CPEB2 CPEB4 CPED1 CPNE4 CPS1 CPSF6 CPT1A CR1 CRAT CREB3L1 CREB3L3 CRHR2 CRTAC1 CSE1L CSHL1 CSK CSMD1 CSNK1G3 CSRNP1 CTDSP1 CTNNA2 CTRB1 CTSB CTSF CTSS CUX2 CYP19A1 CYP1A2 CYP26A1 CYP26C1 CYP27A1 CYP2A6 CYP2C9 CYP2W1 CYP3A5 CYP3A7 CYP4F2 CYP7A1 DAB2 DACH1 DAGLB DARS1 DBT DCAF10 DCDC2 DCPS DCUN1D5 DDB2 DDTL DDX1 DDX17 DDX56 DENND2A DENND2D DEPDC5 DGAT2 DGKQ DHRS9 DHX30 DHX38 DIAPH1 DIP2B DIRAS1 DLG1 DLG5 DLST DMC1 DMGDH DMRT2 DMTN DNAH1 DNAH10 DNAH11 DNAI4 DNAJA3 DNAJB4 DNAJC1 DNAJC12 DNAJC13 DNM3 DNMT3B DOCK6 DOCK7 DOK2 DOK7 DOP1B DPEP1 DPH6 DPP3 DPY19L3 DPYD DR1 DRC12 DRD2 DRG1 DSTYK DUS2 DYNLT2B E2F3 EBF1 EBPL ECM2 EDEM2 EEF1AKMT2 EEPD1 EFEMP2 EFHD1 EHBP1 EIF2AK4 EIF4A1 EIF4E2 EIF4ENIF1 EIF4G3 ELL2 ELOVL6 ELP6 EMCN ENDOG ENO1 ENTPD1 ENTPD6 EPB41L5 ERBB2 ERBB4 ERGIC3 ERLIN1 ESPL1 ETFA ETV5 EVI5 EXOC6 EYA2 EYA4 F12 F2 FADS1 FADS2 FAF1 FAIM FAM114A2 FAM117A FAM117B FAM13A FAM177B FAM227A FAM227B FAM234A FAM47E FAM53B FANCA FARP2 FARSA FBRSL1 FBXL16 FBXL17 FBXL20 FBXL22 FBXO17 FBXO24 FBXO9 FCF1 FCGR2B FCGRT FCHO2 FDFT1 FES FFAR4 FGB FGD5 FGF21 FGFR1 FHIP1A FIBP FIZ1 FLACC1 FLI1 FLII FMO3 FNDC3A FOLH1 FOXA2 FOXN3 FOXP1 FOXP4 FPR3 FRK FRMD5 FRMPD1 FSD2 FTO FUT1 FUT2 FXR2 FXYD5 FZR1 G3BP2 G6PC2 GAB2 GABARAP GADD45G GALK1 GALNT16 GALNT2 GAPDHS GAS6 GATA4 GATAD2A GATM GBE1 GBF1 GCDH GCK GCKR GCSH GET1 GFI1B GGA3 GGT1 GID4 GIGYF1 GIMAP7 GIPR GKAP1 GLDC GLIS3 GLMP GLP2R GLS GLS2 GLYAT GLYCTK GMCL2 GMEB1 GNAI1 GNAS GNB1 GNMT GOLGB1 GOLPH3L GON4L GOSR1 GOT2 GP6 GPAM GPATCH3 GPBP1L1 GPCPD1 GPER1 GPIHBP1 GPR146 GPR180 GPR27 GPR75-ASB3 GPSM1 GPT GRAMD1A GRB10 GRB2 GRB7 GRIA1 GRK4 GRK6 GSDMA GSDMB GSE1 GSS GSTA1 GSTA2 GSTA5 GSTP1 GSTT2 GSTT2B GSTT4 GTF2A1 GTF2H1 GTPBP1 GUSB GYS2 H2AZ2 HABP4 HAPLN4 HAT1 HAVCR1 HAX1 HBG2 HBP1 HBS1L HCAR1 HCAR2 HDGF HDLBP HECTD4 HELZ2 HERC1 HERPUD2 HGFAC HHIP HIBADH HIC1 HIVEP1 HK1 HKDC1 HLF HLX HM13 HMBS HMCES HMGA2 HMGCR HMGN1 HNF1A HNF1B HNRNPK HOGA1 HOMEZ HORMAD2 HOXA13 HOXC4 HOXC6 HOXD8 HPN HPR HPS6 HPX HRG HSD17B1 HSD17B12 HSD17B13 HSD17B14 HSD17B4 HSPA4 HSPA6 HSPBAP1 HSPD1 HTR4 HYOU1 IDH2 IDUA IFFO1 IFT38 IFT46 IFT80 IGF1 IGF1R IGF2BP2 IGF2R IGFBP7 IKBKE IKZF1 IKZF3 IL1RN IL33R IL6R IMPA2 INHBC INHBE INO80 INPP4B INPP5A INPP5E INS-IGF2 INSIG2 INSR IP6K1 IPO8 IPO9 IQCB1 IQGAP2 IRAG1 IRAK1BP1 IRF5 ITCH ITGA1 ITGAM ITGB3 ITIH3 ITIH4 ITPR1 ITPR2 IZUMO1 JADE2 JAZF1 JMJD1C JMY JOSD1 KALRN KANK2 KANSL1 KAT8 KBTBD2 KCND3 KCNIP2 KCNK17 KCNK5 KCNQ1 KCTD10 KDF1 KDM2B KDM4B KIAA1614 KIF27 KIT KLB KLC1 KLF14 KLHDC7A KLHL18 KLHL27 KLHL42 KLHL8 KLRG2 KMT2A KMT5A KPNB1 L3MBTL3 LAG3 LARP1B LARP4B LCAT LCORL LCT LDHA LDHB LDLR LEPR LETM1 LGR6 LHCGR LILRA3 LIN54 LIPA LIPC LIPG LMAN1L LMF1 LMO1 LMOD1 LPA LPAR5 LPIN2 LPL LRBA LRP2 LRRC25 LRRFIP2 LRRTM4 LSM12 LY75-CD302 LY96 LYZ M6PR MACF1 MACO1 MADD MAFF MAML3 MAN1B1 MANEA MAP1LC3A MAP2K2 MAP2K7 MAP3K5 MAP4K5 MAPK3 MAPKAP1 MAPKAPK5 MARCHF3 MARCHF8 MAST3 MAU2 MBNL1 MBOAT7 MCC MCL1 MCM6 MCUB ME1 MECOM MED23 MED27 MED4 MEGF9 MEIS1 MET METAP1 METTL25B MFHAS1 MGAT5 MGMT MGRN1 MIA2 MIA3 MICAL3 MIDEAS MIER1 MIMS1 MINDY1 MIPOL1 MKRN2 MLLT10 MLXIP MLXIPL MNMIP1 MOK MON1A MON2 MPP3 MPPED2 MRAS MRC1 MRTFA MS4A7 MSL1 MSL2 MST1R MTA3 MTARC1 MTCH2 MTERF2 MTF2 MTMR3 MTTP MTX1 MUS81 MVK MXD3 MYBPC3 MYBPHL MYLIP MYO15A MYO1H MYO3A MYO9B MYPN MYRF N4BP2L1 NADK NADK2 NAGA NASP NAT2 NCOA2 NCOR1 NCR3LG1 NDUFAF2 NEB NECAB3 NECTIN2 NEIL2 NEMP1 NEO1 NF1 NFAT5 NFATC1 NFIA NFS1 NIBAN1 NID2 NINJ1 NIPAL1 NISCH NLGN1 NLRP3 NME7 NOCT NOL4 NOLC1 NOP2 NOSTRIN NOTCH1 NPC1 NPC1L1 NPEPPS NPHS1 NPHS2 NQO1 NR1H3 NR1I2 NR1I3 NR3C1 NR5A2 NRBF2 NRG1 NRG4 NRIP1 NRP1 NRXN1 NSD1 NSMCE2 NSUN3 NT5DC1 NTAN1 NTHL1 NUCKS1 NUDC NUDT15 NUP160 NUTF2 NVL NYNRIN OBSCN OGDH OPRL1 OR2W3 ORM1 ORM2 OSBP OSGIN1 OTX1 OVOL1 OXCT1 PABPC1L PABPC4 PAH PAIP2B PAK2 PALM3 PAPLN PAQR6 PAQR9 PARP10 PATL1 PATZ1 PBRM1 PBX3 PCBP1 PCCB PCDH17 PCIF1 PCK1 PCNX1 PCSK1 PCSK6 PCSK9 PDAP1 PDCL2 PDE12 PDE1A PDE1C PDE3A PDE3B PDE4C PDGFC PDHB PDHX PDK2 PDS5B PDX1 PDXDC1 PELI2 PELI3 PEMT PEPD PERM1 PEX10 PEX14 PEX6 PFDN2 PFKFB2 PFKFB3 PFKFB4 PFKL PFKM PFKP PGAP3 PGC PGM2L1 PGS1 PHACTR1 PHF11 PHF13 PHGDH PHKG2 PHTF2 PIAS1 PIAS4 PID1 PIEZO1 PIGL PIGU PIGV PIGW PIK3R3 PIM3 PINX1 PIP4K2B PIP5K1B PITX3 PKD1 PKDREJ PKN3 PLA2G12B PLA2G6 PLA2R1 PLCB1 PLCB3 PLCD4 PLCE1 PLCG1 PLEC PLEKHH3 PLEKHM1 PLEKHM2 PLEKHN1 PLIN4 PLTP PLXNB2 PLXND1 PMF1-BGLAP PMFBP1 PNLIPRP2 PNPLA2 PNPLA3 PNPLA7 POC1B POC5 PODXL2 POLK POM121C PON1 PON2 POP7 POR PPARA PPARG PPCDC PPFIA2 PPM1J PPP1R3A PPP2R1B PPP2R3A PPP2R5C PPP3R1 PPP4R4 PPP5C PPRC1 PPTC7 PRDM16 PRELID1 PRKAB1 PRKAG2 PRKAR2B PRKCA PRKN PRMT6 PRMT7 PRODH PRR12 PRR5L PRRC2C PRSS8 PSCA PSD PSD4 PSEN1 PSKH1 PSMA3 PSMA5 PSMB10 PSMD8 PSMG1 PSPH PTBP1 PTGER3 PTK2 PTMA PTPA PTPN23 PTPN3 PTPRJ PTPRN PTPRR PTTG1IP PURG PXMP4 PYGM QNG1 QRICH2 QSER1 QSOX2 R3HDM1 R3HDM2 RAB11B RAB11FIP4 RAB5C RABEP2 RABGAP1L RAC1 RAF1 RAI1 RANBP10 RAPGEF6 RAPSN RARB RASA3 RBBP5 RBFOX1 RBM39 RBM5 RBM6 RBMS1 RBMS2 RBPJ RBPMS RCN3 RCOR1 REEP3 REM1 RER1 RERG RETREG3 RFLNA RFX4 RFX6 RGL1 RGS12 RGS14 RGS17 RHCE RIC8B RIN3 RMC1 RMI1 RNASE7 RNF144A RNF144B RNF145 RNF150 RNF157 RNF212B RNF215 RNFT2 RNLS RORA RORC RP1L1 RPAIN RPP25 RPS26 RPS6KB1 RPS6KL1 RRAGD RRAS2 RRBP1 RREB1 RRN3 RSPO3 RSRP1 RTEL1 S1PR2 SAA4 SAAL1 SACS SAE1 SALL1 SAMD4A SAMD8 SAMM50 SARM1 SAT2 SBF2 SBNO1 SBNO2 SCAF4 SCAP SCARB1 SDCCAG8 SDF2L1 SEC14L2 SEC14L4 SEC14L6 SEC16A SEC16B SEC24B SELENOI SEMA3C SEMA3G SEMA6D SENP2 SERPINA1 SERPINA10 SERPINF2 SERTAD2 SESN2 SETD2 SETDB1 SF3B4 SFI1 SFXN1 SFXN2 SGCG SGK1 SGMS1 SGTA SH2B3 SH3YL1 SHBG SHLD1 SHROOM3 SIGIRR SIGLEC1 SIK3 SIPA1 SIPA1L3 SIRPA SKAP1 SLC12A2 SLC12A4 SLC12A8 SLC15A2 SLC16A10 SLC16A3 SLC16A7 SLC16A9 SLC17A8 SLC19A1 SLC19A2 SLC19A3 SLC1A4 SLC22A1 SLC22A2 SLC22A3 SLC22A4 SLC22A5 SLC22A7 SLC24A3 SLC25A10 SLC25A19 SLC25A20 SLC25A29 SLC25A31 SLC25A44 SLC25A47 SLC26A1 SLC2A2 SLC30A8 SLC33A2 SLC34A1 SLC36A3 SLC38A4 SLC39A8 SLC43A1 SLC43A2 SLC43A3 SLC45A3 SLC46A1 SLC47A1 SLC5A1 SLC61A1 SLC67A1 SLC6A13 SLC7A11 SLC7A2 SLC7A5 SLC7A6 SLC9A4 SLC9B1 SLCO1A2 SLCO1B1 SMAD3 SMAD7 SMARCAD1 SMC4 SMG5 SMG6 SMIM14 SMPD3 SND1 SNX11 SNX13 SNX17 SNX8 SOAT2 SOD1 SOST SOX5 SOX6 SOX7 SOX8 SP1 SP4 SP5 SP8 SPATA20 SPATC1 SPC24 SPEG SPMIP6 SPON1 SPRING1 SPRN SPRYD4 SPTBN5 SPTY2D1 SREBF1 SRPK2 ST3GAL4 ST8SIA3 STAB1 STAG1 STAP2 STARD10 STARD3 STK36 STMN3 STRC STRN STX1B STYXL1 SUCLG2 SUFU SUGP1 SULF2 SULT1A1 SUN2 SV2A SVEP1 SWAP70 SYF2 SYNJ2BP SYPL2 TAF4 TAOK2 TARS2 TBC1D13 TBC1D2B TBC1D4 TBL2 TBX15 TCAP TCEA2 TCEA3 TCF12 TCF20 TCF4 TCF7L1 TCF7L2 TCTN2 TECPR1 TEDC1 TENT5C TERT TESC TET2 TF TFDP2 TFEB TFG TFPI TFR2 TGDS TGOLN2 TH THADA THBS3 THEM4 THOP1 THRB TIMD4 TLCD2 TM4SF5 TM6SF2 TMC4 TMCC2 TMED6 TMEM101 TMEM106B TMEM107 TMEM11 TMEM116 TMEM147 TMEM151A TMEM170A TMEM176A TMEM176B TMEM219 TMEM233 TMEM258 TMEM38A TMEM63B TMIGD1 TMPRSS11E TMPRSS6 TNFAIP8 TNFRSF10B TNFRSF13B TNFRSF6B TNFSF10 TNFSF12-TNFSF13 TNFSF13B TNKS2 TNPO1 TNRC6A TNRC6B TOMM22 TOMM40 TOMM40L TOP1 TOP3A TP53 TP53BP1 TPK1 TPM1 TPM3 TPRA1 TPX2 TRAF3 TRAIP TRANK1 TRHR TRIM2 TRIM46 TRIM5 TRIM59 TRIM7 TRIP6 TRIT1 TRMU TRPC4AP TRPS1 TSACC TSC22D2 TSPAN9 TTC19 TTC28 TTC39B TTN TUBD1 TWF2 TXNDC11 TXNL4B UAP1L1 UBALD1 UBAP2L UBASH3B UBE2D3 UBE2K UBE2L3 UBE2L5 UBE3B UBE3C UBE4A UCP3 UFSP1 UGT1A4 UGT1A6 UGT2B17 UHRF1 ULK3 UMOD UNK UQCC1 UQCR10 USO1 USP1 USP15 USP24 USP3 USP34 USP37 USP49 USP50 UVRAG VCAN VEGFA VEGFB VIM VKORC1 VLDLR VMP1 VPS11 VPS53 VTN WASHC4 WBP2 WDHD1 WDPCP WDR20 WDR25 WDR72 WDR73 WDR82 WFDC6 WFDC9 WIPI1 WRN WSB1 WSCD2 XKR6 XPO1 XPO6 XYLB YDJC YKT6 YOD1 YY1 ZAN ZBTB35 ZBTB38 ZBTB42 ZBTB45 ZBTB46 ZBTB7A ZC3H12C ZC3H4 ZC3HC1 ZCCHC2 ZCCHC4 ZDHHC18 ZDHHC6 ZFAND2A ZFAT ZFHX3 ZFP30 ZFP36L1 ZFP36L2 ZFPM1 ZFPM2 ZFYVE1 ZGPAT ZHX3 ZKSCAN1 ZKSCAN5 ZMIZ1 ZMIZ2 ZNF142 ZNF19 ZNF318 ZNF329 ZNF335 ZNF362 ZNF366 ZNF408 ZNF436 ZNF512B ZNF573 ZNF579 ZNF592 ZNF607 ZNF641 ZNF646 ZNF652 ZNF655 ZNF664 ZNF800 ZNF865 ZNRF3 ZP3 ZPR1 ZSWIM7
Column: 41588_2025_2355_MOESM4_ESM.xlsx-ST2-Unnamed_44

Genes (1529): A1CF A4GALT AAK1 ABCA1 ABCA6 ABCA8 ABCA9 ABCB10 ABCB11 ABCB4 ABCB8 ABCC1 ABCC6 ABCG5 ABCG8 ABHD18 ABHD3 ABI3BP ABLIM3 ABO ACACB ACAD11 ACADM ACE ACHE ACMSD ACOT11 ACOXL ACP1 ACP2 ACSL1 ACSL5 ACSL6 ACSM2A ACSS1 ACSS2 ACTR10 ACVR1C ADAR ADARB1 ADCK1 ADCY5 ADGRL4 ADGRV1 ADH1C ADH4 ADH5 ADM ADRB1 AFF1 AFF3 AFP AGAP1 AGBL2 AGMAT AGPAT2 AGPAT5 AGRN AHSG AIDA AK1 AKNA AKR1A1 AKR1C3 AKR1C4 AKT1 ALDH1A2 ALG9 ALKAL2 ALMS1 AMHR2 AMIGO1 AMPD3 AMZ1 ANGPTL3 ANGPTL4 ANGPTL8 ANKDD1A ANKDD1B ANKH ANKRD10 ANKRD13B ANKRD28 ANKRD55 ANO3 ANXA11 ANXA9 AP1G1 AP5B1 APIP APLNR APOA1 APOA2 APOA5 APOB APOC1 APOC4 APOE APOH APOL6 APOLD1 AQP9 ARCN1 ARFGAP2 ARG1 ARG2 ARHGAP1 ARHGAP10 ARHGAP15 ARHGAP39 ARHGEF28 ARHGEF3 ARHGEF40 ARID1A ARID2 ARID4A ARID5B ARIH2 ARK2N ARL14EP ARL15 ARMC2 ARMH3 ARNT ARRDC2 ASAP3 ASCC2 ASCC3 ASGR1 ASH1L ASIP ASTN2 ASXL2 ATP1B2 ATP5MF-PTCD1 ATP6V1B1 ATP8B1 ATXN2 ATXN3 AUH AUTS2 AXL AZIN1 B4GALNT4 B4GALT1 BABAM2 BAG3 BAIAP2L1 BANP BAP1 BBS1 BCAP29 BCAS3 BCKDK BCL11A BCL2L1 BCL2L11 BCL2L14 BCL7A BCL7B BCL9L BDNF BEND3 BEND7 BHMT BHMT2 BIN3 BIRC6 BLK BMAL1 BMF BMP4 BMP8A BMPR2 BNC2 BOLA1 BPTF BRCA2 BRD3 BRMS1 BRWD1 BTD BUD13 BUD31 C12orf43 C16orf96 C1S C20orf173 C3orf85 C4BPB C4orf17 C4orf36 C5orf34 C9 CABP7 CACNA1G CACNA1H CACNA2D1 CALCRL CAMK2B CAMKMT CAMKV CAPZA2 CASR CASZ1 CATSPER2 CBFA2T2 CBS CBX1 CCBE1 CCDC12 CCDC137 CCDC148 CCDC17 CCDC38 CCDC57 CCDC92 CCDC97 CCND3 CCSER1 CD248 CD300LF CD300LG CD33 CD44 CDA CDC20 CDC42SE2 CDH13 CDHR4 CDK8 CDKAL1 CDKL1 CDKN1A CDKN2C CDPF1 CEBPA CELSR2 CEMIP CENPP CEP112 CEP68 CEP89 CERS2 CERT1 CETP CFAP74 CFDP1 CFH CFL2 CGNL1 CHAT CHD2 CHD9 CHEK2 CHGA CHKA CHKB CHLSN CHN2 CHST10 CHUK CIMAP1A CIMIP6 CISD2 CKAP5 CKB CLCN6 CLEC18C CLEC4M CLTC CLTCL1 CMIP CMTM6 CMTM7 CNIH4 CNOT12 CNPY3 COBLL1 COG5 COL18A1 COL4A2 COL7A1 COLEC11 COMMD7 COPS4 COQ10A CORO1C COX16 COX19 COX7A2L CP CPD CPEB2 CPEB4 CPED1 CPNE4 CPS1 CPSF6 CPT1A CR1 CRAT CREB3L1 CREB3L3 CRHR2 CRTAC1 CSE1L CSHL1 CSK CSMD1 CSNK1G3 CSRNP1 CTDSP1 CTNNA2 CTRB1 CTSB CTSF CTSS CUX2 CYP19A1 CYP1A2 CYP26A1 CYP26C1 CYP27A1 CYP2A6 CYP2C9 CYP2W1 CYP3A5 CYP3A7 CYP4F2 CYP7A1 DAB2 DAGLB DARS1 DBT DCAF10 DCDC2 DCPS DCUN1D5 DDB2 DDTL DDX1 DDX17 DDX56 DENND2A DENND2D DEPDC5 DGAT2 DGKQ DHRS9 DHX30 DHX38 DIAPH1 DIP2B DIRAS1 DLG1 DLG5 DLST DMC1 DMGDH DMRT2 DMTN DNAH1 DNAH10 DNAH11 DNAI4 DNAJA3 DNAJB4 DNAJC1 DNAJC12 DNAJC13 DNM3 DNMT3B DOCK6 DOCK7 DOK2 DOK7 DOP1B DPEP1 DPH6 DPP3 DPY19L3 DPYD DR1 DRC12 DRD2 DRG1 DSTYK DUS2 DUSP13B DYNLT2B E2F3 EBF1 EBPL ECM2 EDEM2 EEF1AKMT2 EEPD1 EFEMP2 EFHD1 EHBP1 EIF2AK4 EIF4A1 EIF4E2 EIF4ENIF1 EIF4G3 ELL2 ELOVL6 ELP6 EMCN ENDOG ENO1 ENTPD1 ENTPD6 EPB41L5 ERBB2 ERBB4 ERGIC3 ERLIN1 ESPL1 ETFA ETV5 EVI5 EXOC6 EYA2 EYA4 F12 F2 FADS1 FADS2 FAF1 FAIM FAM114A2 FAM117A FAM117B FAM13A FAM177B FAM227A FAM227B FAM234A FAM47E FAM53B FANCA FARP2 FARSA FBRSL1 FBXL16 FBXL17 FBXL20 FBXL22 FBXO17 FBXO24 FBXO9 FCF1 FCGR2B FCGRT FCHO2 FDFT1 FES FFAR4 FGB FGD5 FGF21 FGFR1 FHIP1A FIBP FIZ1 FLACC1 FLI1 FLII FMO3 FNDC3A FOLH1 FOXA2 FOXN3 FOXP1 FOXP4 FPR3 FRK FRMD5 FRMPD1 FSD2 FTO FUT1 FUT2 FXR2 FXYD5 FZR1 G3BP2 G6PC2 GAB2 GABARAP GADD45G GALK1 GALNT16 GALNT2 GAPDHS GAS6 GATA4 GATAD2A GATM GBE1 GBF1 GCDH GCK GCKR GCSH GET1 GFI1B GGA3 GGT1 GID4 GIGYF1 GIMAP7 GIPR GKAP1 GLDC GLIS3 GLMP GLP2R GLS GLS2 GLYAT GLYCTK GMCL2 GMEB1 GNAI1 GNAS GNB1 GNMT GOLGB1 GOLPH3L GON4L GOSR1 GOT2 GP6 GPAM GPAT3 GPATCH3 GPBP1L1 GPCPD1 GPER1 GPR146 GPR180 GPR27 GPSM1 GPT GRAMD1A GRB10 GRB2 GRB7 GRIA1 GRK4 GRK6 GSDMA GSDMB GSE1 GSS GSTA1 GSTA2 GSTA5 GSTP1 GSTT2 GSTT2B GTF2A1 GTF2H1 GTPBP1 GUSB GYS2 H2AZ2 HABP4 HAPLN4 HAT1 HAVCR1 HAX1 HBG2 HBP1 HBS1L HCAR1 HCAR2 HDGF HDLBP HECTD4 HELZ2 HERC1 HERPUD2 HGFAC HHIP HIBADH HIC1 HIVEP1 HK1 HKDC1 HLF HLX HM13 HMBS HMCES HMGA2 HMGCR HMGN1 HNF1A HNRNPK HOGA1 HORMAD2 HOXA13 HOXC4 HOXC6 HOXD8 HPN HPR HPS6 HPX HRG HSD17B1 HSD17B12 HSD17B13 HSD17B14 HSD17B4 HSPA4 HSPA6 HSPBAP1 HSPD1 HTR4 HYOU1 IDH2 IDUA IFFO1 IFT38 IFT46 IFT80 IGF1 IGF1R IGF2BP2 IGF2R IGFBP7 IKZF1 IKZF3 IL1RN IL33R IL6R IMPA2 INHBC INHBE INO80 INPP4B INPP5A INPP5E INS-IGF2 INSIG2 INSR IP6K1 IPO8 IPO9 IQCB1 IQGAP2 IRAG1 IRAK1BP1 IRF5 ITCH ITGA1 ITGAM ITGB3 ITIH3 ITIH4 ITPR1 ITPR2 IZUMO1 JADE2 JAZF1 JMJD1C JMY JOSD1 KALRN KANK2 KANSL1 KAT8 KBTBD2 KCND3 KCNIP2 KCNK17 KCNK5 KCNQ1 KCTD10 KDF1 KDM2B KDM4B KIAA1614 KIF27 KIT KLB KLC1 KLHDC7A KLHL18 KLHL27 KLHL42 KLHL8 KLRG2 KMT2A KMT5A KPNB1 L3MBTL3 LAG3 LARP1B LARP4B LCAT LCORL LCT LDHA LDHB LDLR LEPR LETM1 LGR6 LHCGR LIN54 LINC02210-CRHR1 LIPA LIPC LIPG LMAN1L LMF1 LMO1 LMOD1 LPA LPAR5 LPIN2 LPL LRBA LRP2 LRRC25 LRRFIP2 LRRTM4 LSM12 LY75-CD302 LY96 LYZ M6PR MACF1 MACO1 MADD MAFF MAML3 MAN1B1 MANEA MAP1LC3A MAP2K2 MAP2K7 MAP3K5 MAP4K5 MAPK3 MAPKAP1 MAPKAPK5 MARCHF3 MARCHF8 MAST3 MAU2 MBNL1 MBOAT7 MCC MCL1 MCM6 MCUB ME1 MECOM MED23 MED27 MED4 MEGF9 MEIS1 MET METAP1 METTL25B MFHAS1 MGAT5 MGMT MGRN1 MIA2 MIA3 MICAL3 MIDEAS MIER1 MIMS1 MINDY1 MIPOL1 MKRN2 MLLT10 MLXIP MLXIPL MNMIP1 MOK MON1A MON2 MPP3 MPPED2 MRAS MRTFA MS4A7 MSL1 MSL2 MST1R MTA3 MTARC1 MTCH2 MTERF2 MTF2 MTMR3 MTTP MTX1 MUS81 MVK MXD3 MYBPC3 MYBPHL MYLIP MYO15A MYO1H MYO3A MYO9B MYPN MYRF N4BP2L1 NADK NADK2 NAGA NASP NAT2 NCOA2 NCOR1 NCR3LG1 NDUFAF2 NEB NECAB3 NECTIN2 NEIL2 NEMP1 NEO1 NF1 NFAT5 NFATC1 NFIA NFS1 NIBAN1 NID2 NINJ1 NIPAL1 NISCH NLGN1 NLRP3 NME7 NOCT NOL4 NOLC1 NOP2 NOSTRIN NOTCH1 NPC1 NPC1L1 NPEPPS NPHS1 NPHS2 NQO1 NR1H3 NR1I2 NR1I3 NR3C1 NR5A2 NRBF2 NRG1 NRG4 NRIP1 NRP1 NRXN1 NSD1 NSMCE2 NSUN3 NT5DC1 NTAN1 NTHL1 NUCKS1 NUDC NUDT15 NUP160 NUTF2 NVL NYNRIN OBSCN OGDH OPRL1 OR2W3 ORM1 ORM2 OSBP OSGIN1 OTX1 OVOL1 OXCT1 PABPC1L PABPC4 PAH PAIP2B PAK2 PALM3 PAPLN PAQR6 PAQR9 PARP10 PATL1 PATZ1 PBRM1 PBX3 PCBP1 PCCB PCDH17 PCIF1 PCK1 PCNX1 PCSK1 PCSK6 PCSK9 PDAP1 PDCL2 PDE12 PDE1A PDE1C PDE3A PDE3B PDE4C PDGFC PDHB PDHX PDK2 PDS5B PDX1 PDXDC1 PELI2 PELI3 PEMT PEPD PERM1 PEX10 PEX14 PEX6 PFDN2 PFKFB2 PFKFB3 PFKFB4 PFKL PFKM PFKP PGAP3 PGC PGM2L1 PGS1 PHACTR1 PHF11 PHF13 PHGDH PHKG2 PHTF2 PIAS1 PIAS4 PID1 PIEZO1 PIGL PIGU PIGV PIK3R3 PIM3 PINX1 PIP5K1B PITX3 PKD1 PKDREJ PKN3 PLA2G12B PLA2G6 PLA2R1 PLCB1 PLCB3 PLCD4 PLCE1 PLCG1 PLEC PLEKHH3 PLEKHM1 PLEKHM2 PLEKHN1 PLIN4 PLTP PLXNB2 PLXND1 PMF1-BGLAP PMFBP1 PNPLA2 PNPLA3 PNPLA7 POC1B POC5 PODXL2 POLK PON1 PON2 POP7 POR PPARA PPARG PPCDC PPFIA2 PPM1J PPP1R3A PPP2R1B PPP2R3A PPP2R5C PPP3R1 PPP4R4 PPP5C PPRC1 PPTC7 PRDM16 PRELID1 PRKAB1 PRKAG2 PRKAR2B PRKCA PRKN PRMT6 PRMT7 PRODH PRR12 PRR5L PRRC2C PRSS8 PSCA PSD PSD4 PSEN1 PSKH1 PSMA3 PSMA5 PSMB10 PSMD8 PSMG1 PSPH PTBP1 PTGER3 PTK2 PTMA PTPA PTPN23 PTPN3 PTPRJ PTPRN PTPRR PTTG1IP PURG PXMP4 PYGM QNG1 QRICH2 QSER1 QSOX2 R3HDM1 R3HDM2 RAB11B RAB11FIP4 RAB5C RABEP2 RABGAP1L RAC1 RAF1 RAI1 RANBP10 RAPGEF6 RAPSN RARB RASA3 RBBP5 RBFOX1 RBM39 RBM5 RBM6 RBMS1 RBMS2 RBPJ RBPMS RCN3 RCOR1 REEP3 REM1 RER1 RERG RETREG3 RFX4 RFX6 RGL1 RGS12 RGS14 RGS17 RHCE RIC8B RIN3 RMC1 RMI1 RNASE7 RNF144A RNF144B RNF145 RNF150 RNF157 RNF212B RNF215 RNFT2 RNLS RORA RORC RP1L1 RPAIN RPP25 RPS26 RPS6KB1 RPS6KL1 RRAGD RRAS2 RRBP1 RREB1 RRN3 RSPO3 RSRP1 RTEL1 S1PR2 SAA4 SAAL1 SACS SAE1 SALL1 SAMD4A SAMD8 SAMM50 SARM1 SAT2 SBF2 SBNO1 SBNO2 SCAF4 SCAP SCARB1 SDCCAG8 SDF2L1 SEC14L2 SEC14L4 SEC14L6 SEC16A SEC16B SEC24B SELENOI SEMA3C SEMA3G SEMA6D SENP2 SEPTIN2 SERPINA1 SERPINA10 SERPINF2 SERTAD2 SESN2 SETD2 SETDB1 SF3B4 SFI1 SFXN1 SFXN2 SGCG SGK1 SGMS1 SGTA SH2B3 SH3YL1 SHBG SHLD1 SHROOM3 SIGIRR SIGLEC1 SIK3 SIPA1 SIPA1L3 SIRPA SKAP1 SLC12A2 SLC12A4 SLC12A8 SLC15A2 SLC16A10 SLC16A3 SLC16A7 SLC16A9 SLC17A8 SLC19A1 SLC19A2 SLC19A3 SLC1A4 SLC22A1 SLC22A2 SLC22A3 SLC22A4 SLC22A5 SLC22A7 SLC24A3 SLC25A10 SLC25A19 SLC25A20 SLC25A29 SLC25A31 SLC25A44 SLC25A47 SLC26A1 SLC2A2 SLC30A8 SLC33A2 SLC34A1 SLC36A3 SLC38A4 SLC39A8 SLC43A1 SLC43A2 SLC43A3 SLC45A3 SLC46A1 SLC47A1 SLC5A1 SLC61A1 SLC67A1 SLC6A13 SLC7A11 SLC7A2 SLC7A5 SLC7A6 SLC9A4 SLC9B1 SLCO1A2 SLCO1B1 SMAD3 SMAD7 SMARCAD1 SMC4 SMG5 SMG6 SMIM14 SMPD3 SND1 SNX11 SNX13 SNX17 SNX8 SOAT2 SOD1 SOST SOX5 SOX6 SOX8 SP1 SP4 SP5 SP8 SPATA20 SPATC1 SPC24 SPEG SPMIP6 SPRING1 SPRN SPRYD4 SPTBN5 SPTY2D1 SREBF1 SRPK2 ST3GAL4 ST8SIA3 STAB1 STAG1 STAP2 STARD10 STARD3 STK36 STMN3 STRC STRN STX1B STYXL1 SUCLG2 SUFU SUGP1 SULF2 SULT1A1 SUN2 SV2A SVEP1 SWAP70 SYF2 SYNJ2BP SYPL2 TAF4 TAOK2 TARS2 TBC1D13 TBC1D2B TBC1D4 TBL2 TBX15 TCAP TCEA2 TCEA3 TCF12 TCF20 TCF4 TCF7L1 TCF7L2 TCTN2 TECPR1 TEDC1 TENT5C TERT TESC TET2 TF TFDP2 TFEB TFG TFPI TFR2 TGDS TGOLN2 TH THADA THBS3 THEM4 THOP1 THRB TIMD4 TLCD2 TM4SF5 TM6SF2 TMC4 TMCC2 TMED6 TMEM101 TMEM106B TMEM107 TMEM11 TMEM116 TMEM147 TMEM151A TMEM170A TMEM176A TMEM176B TMEM219 TMEM233 TMEM258 TMEM38A TMEM63B TMIGD1 TMPRSS11E TMPRSS6 TNFAIP8 TNFRSF10B TNFRSF13B TNFRSF6B TNFSF10 TNFSF12-TNFSF13 TNFSF13B TNKS2 TNPO1 TNRC6A TNRC6B TOMM22 TOMM40 TOMM40L TOP1 TOP3A TP53 TP53BP1 TPK1 TPM1 TPM3 TPRA1 TPX2 TRAF3 TRAIP TRANK1 TRHR TRIM2 TRIM46 TRIM5 TRIM59 TRIM7 TRIP6 TRIT1 TRMU TRPC4AP TRPS1 TSACC TSC22D2 TSPAN9 TTC19 TTC28 TTC39B TTN TUBD1 TWF2 TXNDC11 TXNL4B UAP1L1 UBALD1 UBAP2L UBASH3B UBE2D3 UBE2K UBE2L3 UBE2L5 UBE3B UBE3C UBE4A UCP3 UFSP1 UGT1A4 UGT1A6 UGT2B17 ULK3 UMOD UNK UQCC1 UQCR10 USO1 USP1 USP15 USP24 USP3 USP34 USP37 USP49 USP50 UVRAG VCAN VEGFA VEGFB VIM VKORC1 VLDLR VMP1 VPS11 VPS53 VTN WASHC4 WBP2 WDHD1 WDPCP WDR20 WDR25 WDR72 WDR73 WDR82 WFDC6 WFDC9 WIPI1 WRN WSB1 WSCD2 XKR6 XPO1 XPO6 XYLB YDJC YKT6 YOD1 YY1 ZAN ZBTB35 ZBTB38 ZBTB42 ZBTB45 ZBTB46 ZBTB7A ZC3H12C ZC3H4 ZC3HC1 ZCCHC2 ZCCHC4 ZDHHC18 ZDHHC6 ZFAND2A ZFAT ZFHX3 ZFP30 ZFP36L1 ZFP36L2 ZFPM1 ZFPM2 ZFYVE1 ZGPAT ZHX3 ZKSCAN1 ZKSCAN5 ZMIZ1 ZMIZ2 ZNF142 ZNF19 ZNF318 ZNF329 ZNF335 ZNF362 ZNF366 ZNF408 ZNF436 ZNF512B ZNF573 ZNF579 ZNF592 ZNF607 ZNF641 ZNF646 ZNF652 ZNF655 ZNF664 ZNF800 ZNF865 ZNRF3 ZP3 ZPR1 ZSWIM7
Column: 41588_2025_2355_MOESM4_ESM.xlsx-ST2-Unnamed_45

Genes (1468): A1CF A4GALT ABCA1 ABCA10 ABCA8 ABCA9 ABCB11 ABCB4 ABCB6 ABCB8 ABCC6 ABCC9 ABCG5 ABCG8 ABLIM3 ABO ABTB1 ACACB ACADM ACE ACHE ACOT11 ACOXL ACP1 ACP2 ACSL1 ACSL5 ACSM5 ACSS1 ACSS2 ACVR1C ACVR2B ADAM21 ADAMTS4 ADAR ADARB1 ADCK1 ADCK2 ADCY5 ADGRG7 ADGRL4 ADGRV1 ADH1C ADH4 ADH5 ADM ADRB1 AFF1 AFF3 AFP AGAP1 AGBL2 AGMAT AGPAT2 AGPAT5 AGRN AGXT AHSG AK1 AKNA AKR1A1 AKR1C3 AKR1C4 AKT1 ALDH18A1 ALDH1A2 ALDH1L2 ALG10 ALG10B ALMS1 AMIGO1 AMPD3 ANGPTL4 ANGPTL8 ANKDD1A ANKDD1B ANKH ANKRA2 ANKRD10 ANKRD28 ANKRD53 ANKRD55 ANLN ANO3 ANXA9 AP1G1 APIP APOA1 APOB APOBR APOC1 APOC3 APOC4 APOE APOH AQP9 ARFGAP2 ARFGEF2 ARG1 ARHGAP10 ARHGAP15 ARHGEF28 ARHGEF3 ARID1A ARID4A ARID5B ARK2N ARL14EP ARL15 ARMC2 ARNT ARPC1B ARRDC2 ASAP3 ASCC2 ASCC3 ASGR1 ASH1L ASIP ASTN2 ASXL2 ATMIN ATP1B2 ATP5PO ATP6V0A1 ATP6V1B1 ATP8B1 ATXN2 ATXN3 AUH AUTS2 AVL9 AXDND1 AXL AZIN1 B4GALNT4 B4GALT1 BAG3 BANP BAZ2A BBS4 BCAP29 BCAS3 BCAT2 BCL11A BCL2L11 BCL2L14 BCL9L BDNF BEND3 BEND7 BHMT BIRC6 BLK BLMH BMAL1 BMF BMP4 BMP5 BMPR2 BNC2 BOLA1 BPTF BRD3 BRI3 BRMS1 BROX BRWD1 BTD BUD13 C10orf62 C16orf96 C17orf58 C1S C1orf167 C20orf173 C2CD3 C3orf85 C4BPA C4orf36 C5orf34 C9 CABP7 CACNA1H CACNA2D1 CALCRL CAMKMT CAND1 CAPRIN2 CAPZA2 CASR CASZ1 CATSPERG CAVIN1 CBL CBR3 CBS CBY1 CCAR2 CCBE1 CCDC12 CCDC137 CCDC148 CCDC17 CCDC18 CCDC38 CCDC51 CCDC57 CCDC66 CCDC92 CCER2 CCND3 CCNF CCNT2 CCS CCSER1 CD19 CD248 CD300LF CD300LG CD33 CD44 CDA CDC14A CDC20 CDC42SE2 CDH13 CDK5RAP1 CDK8 CDKAL1 CDKL1 CDKN1A CDKN1B CDKN2C CEBPA CELSR2 CEMIP CENPP CENPW CEP120 CEP68 CEP70 CEP89 CERS2 CETP CFDP1 CFH CFL1 CFL2 CGNL1 CHAT CHD2 CHD9 CHGA CHLSN CHMP1A CHN2 CHST6 CHUK CIMIP6 CLEC4M CLPTM1 CLTCL1 CMIP CMTM6 CNOT12 CNPY3 CNTN2 COBLL1 COL18A1 COL21A1 COL4A2 COL7A1 COLEC11 COPB1 COPG1 COQ10B CORO1C COX16 COX19 CP CPD CPEB2 CPEB4 CPED1 CPNE1 CPNE4 CPS1 CPSF6 CPT1A CPT1B CR1 CRAT CREB3L1 CREB3L3 CRHR2 CRIP3 CRLF3 CRTAC1 CRY1 CSMD1 CSNK1G3 CSPG5 CSRNP1 CSTPP1 CTDSP1 CTNNA2 CTRB1 CTRB2 CTRL CTSB CTSF CTSS CTSW CUX2 CWF19L1 CYP19A1 CYP1A2 CYP26A1 CYP26C1 CYP27A1 CYP2A6 CYP2C19 CYP2W1 CYP4F2 DAGLB DARS1 DBT DCAF4 DCAF5 DCDC2 DCUN1D5 DDB2 DDIT4 DDTL DDX1 DDX17 DDX28 DDX42 DDX56 DEGS1 DENND2D DEPDC5 DGAT2 DGKG DGKQ DHODH DHRS9 DHX38 DIRAS1 DLG1 DLG5 DLK1 DLST DMGDH DMRT2 DMRTA1 DMTN DMXL2 DNAH1 DNAH11 DNAH12 DNAI4 DNAJA3 DNAJC13 DNM3 DNMT3B DOC2A DOCK6 DOCK7 DOK2 DOK7 DPH6 DPP3 DPYD DRC3 DRD2 DRG2 DSTYK DUS4L DUSP13B DYNC1LI1 E2F3 EBF1 EBPL ECM1 EEF1AKMT2 EEFSEC EEPD1 EFCAB13 EFHD1 EHBP1 EIF2S2 EIF4E3 ELF1 ELL2 ELOVL6 EMB EMCN ENO1 ENTPD6 EPB41L5 ERBB2 ERBB3 ERBB4 ERLIN1 ESCO1 ESPL1 ETFA ETV5 EVI2A EVI2B EXD2 EXOC6 EYA2 EYA4 F12 F2 FADS2 FAF1 FAM114A2 FAM117A FAM117B FAM13A FAM177B FAM234A FAM47E FAM53B FANCA FARP2 FBRSL1 FBXL17 FBXL20 FBXO22 FBXO28 FBXO38 FBXO40 FBXO9 FCGR3B FCGRT FCHO2 FDFT1 FDXACB1 FFAR4 FGB FGD5 FGF21 FGF5 FGFR1 FIZ1 FLACC1 FLI1 FMC1-LUC7L2 FMO3 FNBP4 FNDC3A FNIP1 FOLH1 FOSL1 FOXA2 FOXN3 FOXO3 FOXP1 FOXP4 FPR3 FRK FRMD5 FRMPD1 FTO FURIN FUT2 FXYD5 FZD9 FZR1 G6PC2 GAB2 GAD2 GADD45G GADL1 GALNT16 GALNT2 GALNT4 GAPDHS GAS6 GATA4 GATB GATM GBE1 GCDH GCH1 GCK GCKR GFI1 GFI1B GGT1 GIGYF1 GIMAP7 GIPR GLDC GLIS3 GLMN GLP2R GLS GLS2 GLYCTK GMCL2 GNA12 GNAI1 GNAS GNB1 GNL3 GOLPH3L GOT2 GP6 GPAM GPCPD1 GPER1 GPR146 GPR180 GPRC5B GPRC6A GPSM1 GPT GRAMD1A GRB10 GRB2 GRIA1 GRK4 GSDMA GSDMB GSE1 GSK3B GSTA1 GSTA2 GSTT2B GTF2A1 GTF2H1 GTF2H3 GUSB GYPB H2AZ2 HABP4 HAPLN4 HAUS8 HAVCR1 HAX1 HBG2 HBP1 HBS1L HCAR2 HDGF HDLBP HELZ2 HERC1 HERC3 HERC4 HERPUD2 HES4 HGFAC HHEX HHIP HIBADH HIC1 HIVEP1 HK1 HKDC1 HLF HLX HM13 HMGA2 HMGCR HMGN1 HNF1A HNRNPUL1 HOGA1 HORMAD1 HOXA13 HOXC4 HOXC6 HOXD10 HP HP1BP3 HPN HPR HPX HRG HSD17B12 HSD17B13 HSD17B4 HSD3B7 HSP90AA1 HSPA4 HSPA4L HSPA6 HSPB2 HTR4 HYOU1 ID1 IDH2 IFT38 IGF1 IGF1R IGF2BP2 IGF2R IGFBP7 IHO1 IKZF1 IL1RN IL33R IL6R IMPA2 INHBC INHBE INKA2 INO80 INPP4B INPP5A INPP5E INS-IGF2 INSIG2 INSR IP6K2 IQCB1 IQGAP1 IQGAP2 IRAG1 IRF4 IRF5 ITCH ITGAM ITGB3 ITGB6 ITIH3 ITIH4 ITPR1 ITPR2 JADE2 JAZF1 JMJD1C JMJD7-PLA2G4B JMY JOSD1 KALRN KANK2 KCNB2 KCNK17 KCNK5 KCNQ1 KCNU1 KDELR3 KDF1 KDM2B KDM4B KIAA1614 KIF20B KIF27 KIF9 KIT KLB KLHDC7A KLHL42 KLHL8 KMT5A KPNA2 KRAS L3MBTL1 L3MBTL3 LAG3 LAMB2 LARP1B LARP4B LCA5L LCORL LCT LDHA LDLR LDLRAD4 LEPR LETM1 LGR6 LHCGR LHX3 LIMA1 LIN54 LINC02210-CRHR1 LIPA LIPC LIPG LMAN1L LMAN2 LMF1 LMO1 LONRF2 LPA LPAR5 LPIN2 LPL LRBA LRCH4 LRP2 LRP4 LRRC25 LRRC55 LRRFIP2 LRRTM4 LY6H LY75-CD302 LYZ MACF1 MADD MAFF MAML3 MANEA MAP1A MAP1LC3A MAP2K2 MAP2K7 MAP3K5 MAP4K3 MAP4K5 MAPK12 MAPK3 MAPKAP1 MARCHF3 MARCHF8 MARK3 MAST3 MBNL1 MCC MCM7 MCUB ME1 MECOM MED27 MED4 MED9 MEGF9 MET MFHAS1 MGA MGAT5 MGMT MGRN1 MIA2 MIA3 MICAL3 MIDEAS MINDY1 MIPOL1 MKRN2 MLLT10 MLX MLXIP MLXIPL MMS22L MOK MON2 MPC1 MPPED2 MRAS MRTFA MS4A14 MS4A7 MST1R MTA3 MTARC1 MTCH2 MTMR3 MTTP MTX1 MUC1 MYBPC3 MYBPHL MYEOV MYH7B MYLIP MYO15A MYO1A MYO1H MYORG MYPN MYRF N4BP2L1 NADK NADK2 NAGS NAT2 NBEAL2 NCAPG NCOA2 NCOA3 NCOR1 NCR3LG1 NDUFAF2 NEB NEGR1 NEIL2 NEO1 NEXN NF1 NFAT5 NFATC1 NFATC3 NFE2L1 NFIA NFU1 NID2 NIM1K NINJ1 NIP7 NIPAL1 NISCH NLGN1 NLRP3 NME7 NOCT NOL4 NOLC1 NOP14 NOP2 NOP58 NOSTRIN NPC1 NPC1L1 NPEPPS NPHS1 NPIPB8 NR0B2 NR1H3 NR1I2 NR1I3 NR3C1 NR5A2 NRBF2 NRG1 NRIP1 NRN1L NRP1 NRXN1 NSD1 NSMCE2 NT5DC2 NTAN1 NTHL1 NUCKS1 NUP133 NUP210L NVL NYNRIN OBSCN OGA OGDH OIT3 OR10V1 OR4X2 OR5B2 OR5W2 ORC4 ORM1 OSGIN1 OTUD1 OVOL1 PABPC4 PAH PAIP2B PAK2 PALM3 PAQR6 PAQR9 PARP10 PARP14 PAX8 PBX3 PCCB PCDH17 PCDHGA8 PCDHGC5 PCIF1 PCK1 PCNX1 PCNX3 PCSK1 PCSK6 PCSK9 PDE1A PDE1C PDE3A PDE4C PDGFC PDK1 PDK2 PDK4 PDPR PDS5B PDX1 PDXDC1 PELI2 PELO PEMT PEPD PER1 PERM1 PEX14 PEX6 PFKFB3 PFKL PFKP PGM2L1 PGS1 PHACTR1 PHACTR4 PHC1 PHC2 PHETA1 PHF11 PHF13 PHGDH PHIP PHKB PHTF2 PIAS1 PIAS4 PID1 PIEZO1 PIGL PIK3IP1 PIK3R3 PIM3 PINX1 PIP5K1B PITX3 PKD1 PKDREJ PKN3 PLA2G6 PLA2R1 PLCB1 PLCE1 PLCG1 PLEC PLEKHM1 PLEKHM2 PLIN4 PLPPR3 PLRG1 PLTP PLXND1 PMF1-BGLAP PMFBP1 PMPCA PNPLA2 PNPLA3 PNPLA7 PNPO POLR2A POLR2D PON1 PON2 POP7 POR POU2AF1 PPA1 PPARA PPARG PPCDC PPDPFL PPFIA2 PPM1J PPP1R3A PPP2R1B PPP2R3A PPP2R5A PPP3R1 PPP4R4 PPP5C PRDM16 PRELID1 PRKAB1 PRKAG2 PRKN PRMT6 PRODH PROS1 PRR5L PRRC2C PSCA PSMG1 PTH1R PTK2 PTMA PTPMT1 PTPN3 PTPRR PTRH2 PTTG1IP PURG PXK QRICH2 QSER1 QSOX2 R3HDM2 RAB11B RAB3GAP1 RAB5B RABGAP1L RAC1 RAI1 RAPGEFL1 RAPSN RARB RASA2 RASA3 RASGRP2 RASIP1 RBFOX1 RBKS RBM5 RBMS1 RBMS2 RBPJ RBPMS RC3H1 RCN3 RCOR1 REG4 RELA RER1 RERG REV3L RFX4 RFX6 RGL1 RGS12 RGS14 RGS17 RHCE RHD RHOBTB2 RIC8A RIC8B RIN3 RIT2 RMC1 RMDN1 RMI1 RNASE7 RNF123 RNF144A RNF144B RNF145 RNF150 RNF168 RNF185 RNF19B RNF212B RNF215 RNF41 RNLS RORA RORC RP1L1 RPAIN RPS6KB1 RPS6KL1 RRAGD RRAS2 RRBP1 RREB1 RRN3 RSPO3 RSRP1 RTEL1 S1PR2 SAA4 SAAL1 SACS SALL1 SAMD4A SAPCD2 SARM1 SASS6 SAT2 SBF2 SBNO1 SBNO2 SCAF1 SCAF11 SCAF4 SCAMP2 SCAMP5 SCARB1 SDCCAG8 SDF2L1 SEC14L4 SEC16A SEC16B SEC24B SELENOI SEMA3C SEMA6D SENP2 SENP7 SEPTIN2 SERPINA1 SERTAD2 SESN2 SETD2 SF3A1 SFXN1 SFXN2 SGCG SGK1 SGMS1 SGTA SH2B3 SH3YL1 SHISA4 SHLD1 SHROOM3 SIGIRR SIGLEC1 SIK3 SIRPA SLC12A2 SLC12A8 SLC15A2 SLC16A10 SLC16A3 SLC16A9 SLC17A8 SLC19A1 SLC19A2 SLC19A3 SLC1A4 SLC22A1 SLC22A2 SLC22A3 SLC22A4 SLC22A5 SLC22A7 SLC24A3 SLC25A12 SLC25A19 SLC25A47 SLC27A5 SLC2A2 SLC30A8 SLC34A1 SLC36A2 SLC37A4 SLC38A4 SLC39A8 SLC43A1 SLC43A2 SLC43A3 SLC45A3 SLC46A1 SLC47A1 SLC5A1 SLC67A1 SLC6A13 SLC7A11 SLC7A2 SLC7A5 SLC7A6 SLC9A4 SLC9B1 SLCO1B1 SMAD1 SMAD3 SMAD7 SMARCAD1 SMC4 SMCR8 SMG5 SMIM14 SMIM7 SMPD3 SND1 SNN SNX11 SNX13 SNX17 SNX8 SOAT2 SORT1 SOST SOX5 SOX6 SOX7 SP1 SP3 SP4 SP5 SP8 SPATA20 SPC24 SPEG SPPL2C SPRING1 SPRN SPRYD4 SPTY2D1 SPX SRP14 SSC4D SSH2 ST3GAL4 ST8SIA3 STAB1 STAC3 STAG1 STAP2 STARD10 STARD3 STAT1 STC1 STMN3 STON2 STRN STYXL1 SUCLA2 SUCLG2 SUFU SULF2 SUN2 SVEP1 SWAP70 TAF12 TAF4 TAFA2 TAL1 TAOK2 TASOR TBC1D13 TBC1D2B TBC1D4 TBL2 TBX10 TBX15 TCEA2 TCEA3 TCF12 TCF20 TCF4 TCF7L2 TCIRG1 TDRD15 TECPR1 TEDDM1 TENT5C TERT TESC TESK2 TET2 TF TFEB TFPI TFR2 TGDS TGOLN2 TH THADA THAP9 THBS3 THRAP3 THRB TIMD4 TLCD2 TM4SF19 TM4SF5 TM6SF2 TMC4 TMCC2 TMED4 TMED5 TMEM101 TMEM106B TMEM11 TMEM116 TMEM121 TMEM131L TMEM147 TMEM151A TMEM163 TMEM165 TMEM176B TMEM233 TMEM25 TMEM258 TMEM263 TMEM52 TMEM70 TMIGD1 TMPRSS11E TMPRSS6 TNFAIP8 TNFRSF13B TNFRSF6B TNFSF10 TNFSF12-TNFSF13 TNFSF13 TNFSF13B TNK2 TNKS2 TNRC6A TNRC6B TOM1L2 TOMM40 TOMM40L TOP3A TP53 TP53INP2 TPK1 TPM1 TPPP TPX2 TRAF3 TRAFD1 TRANK1 TRHR TRIM2 TRIM46 TRIM5 TRIM58 TRIM6-TRIM34 TRIM7 TRIP6 TRIT1 TRMT10A TRMT10B TRPC4AP TRPS1 TSC22D2 TSEN2 TSPAN9 TTC19 TTC28 TTC39B TTLL4 TTN TUBD1 TXNDC11 TXNL4B UAP1L1 UBA7 UBALD2 UBASH3B UBE2D3 UBE2K UBE2L3 UBE2L5 UBE3B UBE3C UBE4A UBXN2B UBXN7 UFSP1 UGT1A10 UGT1A4 UGT1A6 UGT2B17 UGT3A1 UMOD UNC13D UNCX UQCC1 USO1 USP1 USP15 USP24 USP3 USP34 USP35 USP38 USP50 UVRAG VCAN VEGFA VEGFB VKORC1 VKORC1L1 VLDLR VMA12 VMP1 VPS11 VPS53 VTN WARS1 WBP2 WBP2NL WDHD1 WDPCP WDR25 WDR33 WDR72 WDR73 WDR81 WDR87 WDR90 WFDC9 WHAMM WHRN WIPI1 WNT2 WRN WSB1 WSCD2 XKR6 XKR9 XPO1 XPO6 XRCC3 XRN1 YDJC YEATS4 YIPF4 YKT6 YLPM1 YOD1 YWHAB YY1 ZAN ZBTB38 ZBTB46 ZBTB7A ZC3H12C ZC3H4 ZC3HC1 ZCCHC2 ZCCHC4 ZDHHC18 ZDHHC5 ZFAND2A ZFAT ZFHX3 ZFP30 ZFP36L1 ZFP36L2 ZFPM1 ZFPM2 ZGPAT ZHX3 ZKSCAN5 ZMIZ1 ZMIZ2 ZNF142 ZNF19 ZNF219 ZNF366 ZNF408 ZNF436 ZNF512B ZNF554 ZNF571 ZNF579 ZNF641 ZNF646 ZNF652 ZNF713 ZNF789 ZNF839 ZNF865 ZNRF3 ZPR1 ZRANB2 ZSCAN18 ZSWIM7
Column: 41588_2025_2355_MOESM4_ESM.xlsx-ST2-Unnamed_52

Paper: PMC12513840 (part 1 of 3)
